Paper: PMC11606323
Source: Rummagene, which extracts columns of genes from supplementary tables. Genes are given as human symbols even where the study used another organism, and not in the table's order.

Column: peerj-12-18444-s004.xlsx-DEG_QuantSeq3-Unnamed_0
Genes (208): UPF2, THOC1, CES1, HSPD1, SHTN1, SNX6, MPIG6B, DTX3L, PDE9A, TRAF3, TMED3, PLEC, SET, NKTR, TMTC3, ASPM, NME1, ZC3HAV1, CD244, ANXA8L1, ESRP2, AKAP8, POLD2, F13A1, PLCE1, PTPN2, TSR1, ARID5B, JUP, PGRMC1, ARL4D, DDX59, FGF2, EHBP1, PDZK1IP1, ZMAT3, TMC8, NECTIN1, SHISAL1, DIAPH3, THEM4, ATM, SYCP2, CDNF, CD38, ZNF217, CBLB, ZFP41, ATRX, USP34, NR3C1, CIP2A, SPECC1L, ETV6, RAB1A, MIER1, AKAP9, MED14, LRAT, CCDC171, ZFP36, BHLHE41, EPB41, BOD1L1, ZFC3H1, RAD50, ME1, DCAF13, CENPE, EIF5B, TCF7L2, ALDOA, EBP, SETD2, TRAPPC3L, NKAIN1, TIPE3, HSP90AB1, LMNB1, KCNK6, CEP89, PPIG, CYS1, TRAF5, HSPB1, EPDR1, SPCS2, LENG8, LYZ, EIF3L, PDIA3, CFAP251, ST7L, DDR1, PRKDC, CBX3, H2BC21, STAU2, DDX52, LGALS8, IMP3, GPX3, ZBTB1, RAB8A, PPP1R27, MSH6, FTSJ3, JAK2, NOM1, TNFRSF11A, BRD8, PLAC9, ARHGAP35, UGCG, PYGO1, GRAMD1B, RPS6KA5, CPE, ACTN1, PUF60, FHL1, SMARCA2, MTBP, ATP5PO, ZMYM4, NOC3L, GOLGB1, UBA6, GJA1, IRX3, PON3, PPT2, MPHOSPH8, S100A16, LAMTOR2, ATP13A3, GPR153, FKBP3, BAZ1B, SERPINE1, CEP295, MAOA, FMN1, ADTRP, APBB1IP, PPL, F2RL2, XG, ELAVL1, CYBB, CCDC18, CSTA, CHL1, RAD54L2, GAPDH, ST13, HMMR, ACP3, TNFSF10, LRRC71, SCX, TNRC18, KIF20B, CASP4, CENPF, OLFML1, IQGAP1, NQO1, CXCL10, MYH11, ABI3BP, TGFB2, EGR2, ZNF618, GOLGA7, CDC73, UTRN, THSD7A, TFPI, INCENP, NVL, MCAM, UBE2N, LPAR1, GIGYF2, GAS6, CRABP2, AMDHD2, CEP290, NIBAN3, KNTC1, MITD1, RARS1, MLLT10, CDK3, ATAD5, TNK1, HYOU1, CWC15, CPAP, GALNT6, DGAT2, TMEM150B, FAM89A, UBN2, CEP135, NOP14, RPL4

Column: peerj-12-18444-s004.xlsx-DEG_QuantSeq3-Unnamed_5
Genes (14): PTPRF, TINAGL1, MYH7B, DOP1B, ALOX15B, CSRP2, TAF15, CDCA7L, TRIM34, BIRC3, STXBP4, TNK1, ANXA8L1, TMEM229A

Column: peerj-12-18444-s007.xlsx-DEG_log2FC_0_5-p_adj_0_05_log2_FC_-0_5_or_0_5
Genes (633): NIBAN3, GAS6, EIF3J, PNN, ING4, GCLC, GIN1, GLG1, DCAF13, TCF7L2, EIF4G3, RAB2A, PNISR, TNPO3, XG, CDNF, ICAM3, NME1, GALNT6, DDX59, ME1, CCDC91, RABL6, SNRNP48, DYNC1H1, SHISA5, KTN1, THOC2, EIF5B, RPS6KB1, GAPDH, MACF1, MYH11, SH3GLB2, SRRM1, CCDC66, SUZ12, CEP290, PDE9A, MIER1, CYLD, CIP2A, UBQLN4, KIAA1191, EIF4E, ACIN1, NQO1, CEP350, AIF1, EHBP1, CIAPIN1, SNX4, GNA13, PPAN, N4BP2L2, HSP90B1, RBM19, EPDR1, PKN2, COIL, ASPM, KIF15, NOC3L, UTRN, PTEN, CATSPERT, MPHOSPH10, MTF1, ARL4D, LYZ, DPH3, MAST3, CD38, GOLGA4, TFPI, ZDHHC12, ARID4B, STK24, CCDC18, RNF146, NR3C1, ARID4A, SYK, TIMP2, LMNB1, MGA, TNRC6B, ROCK1, KDM5A, ZNF664, RAD18, MRPL43, UBA6, CWC15, POSTN, FXR1, RARS1, PDCD11, TNKS2, SYAP1, LARP6, TPGS2, HIVEP1, COPA, S100A16, ELOA, PLXNC1, FGF2, GTF2F1, ATAD2B, CRCP, NOP58, ATP13A3, SSB, CCDC171, PGD, CIRSR, BHLHE41, PSMC5, SORL1, PPP1R8, VPS13C, THEM4, ZNF394, MAP1LC3B, PIK3R1, SON, GPR153, WFS1, PPP2CB, HMMR, ZMAT3, SMC6, PLEKHB2, DOP1B, UTP25, HELZ, PRKDC, FTSJ3, STX3, EP400, LDOC1, GNAI2, POLD2, JAK2, TGFBR3, RB1CC1, TOPORS, AP1M1, PRRC2C, STMP1, NUCB2, ALG6, THOC1, POLR2K, SERINC1, SWT1, ASXL2, YPEL5, PHF20L1, BRD7, PIK3R5, SREK1, TGFB2, RAB11A, TAF12, SFSWAP, LAMTOR2, ANKRD12, TTF1, SDHAF1, SEC24D, CD302, APBB1IP, TMEM256, ITM2B, SETX, MLLT10, CEP295, MUS81, RUFY3, BRD8, R3HDM2, ZC3H13, BAZ1B, SCARA5, ARPIN, CCND1, TMEM168, ZNF281, SMC4, CNOT8, SRFBP1, PHIP, ETV6, CENPC, BRD10, SEPTIN2, RLF, TMTC3, YLPM1, NSRP1, IWS1, CPE, KCNK6, RP2, ATXN2, ATP5PO, OGFOD1, TOR1AIP1, ITPR2, UBE2J1, CD244, NTPCR, CLSPN, COBLL1, UBR5, SERPINE1, PPP1R12A, ARID5B, SCX, DBF4, TSPAN3, DNAJC2, SYCP2, OLFML1, IL18RAP, MREG, PIK3R2, MAP7D3, MED14, LRAT, TGDS, BMI1, PON3, USP24, MTIF3, AKT1, CDIPT, SP100, SETD5, IFT20, TGFBR2, CENPF, NKAIN1, SLC25A17, SPART, INO80, SPRY4, SMARCA4, ANXA8L1, PREPL, MPHOSPH8, CRABP2, TMEM131L, CRBN, LPAR1, MTR, PIGH, DYNLRB1, GNG10, ZFP36, NUDT18, PRP4K, MEGF8, NDUFA2, ABI3BP, CHD2, TRIM32, FAM111B, CDC5L, AGO2, EPB41, CWC25, NKTR, ADD3, HYOU1, SLTM, CEP135, MLEC, LUC7L, CPLANE1, NOL10, BLOC1S4, AEBP2, CYS1, FAM177A1, DDX52, AP3S1, PPIG, SPCS1, LRRCC1, HEBP1, ZFP91, AP2B1, NCKAP1, CCDC92, NOM1, PLAC9, PKIG, BBLN, ANP32E, ST7L, TNRC18, CEBPZ, SYNE2, ARPC5, DDX21, NECTIN1, FHL1, SAFB2, PDIA3, ATXN10, BCAS3, TCEA1, GJA1, TRAM1, NMT1, LGALS8, TRIM7, AKAP8, NNT, CTTN, PAM16, RBM27, BCLAF1, TSPYL1, CCDC122, PSPC1, TAF3, POLN, BRK1, ZNF609, DDX27, B2M, CHD9, CSTA, TELO2, NVL, TPM4, ATAD5, PABPN1, TNFSF10, SMARCC1, NATD1, EFTUD2, CTNND1, MAOA, RDX, FRMD3, DIS3, ACTN1, LARP1B, CENPE, TAF4B, RPS6KA5, RSF1, KIF13B, TNK1, NOP14, APC, TP53INP1, CHD7, CD99, EGR2, KIF20B, MRPL24, CBFB, MED10, HBP1, SRSF11, MITD1, CBX4, ADCY7, CCAR1, CCNH, SLC41A1, MTDH, CLNS1A, NIPBL, RNF11, FBN1, RFC1, ANKRD11, PYGO1, ANKRD17, SPEN, ANAPC16, ILF3, DGAT2, BPTF, ETAA1, CDC50B, OTUD3, REST, RBBP6, CASP4, CXCL10, SESN2, ARL2BP, ESRP2, SLC6A6, DGCR2, CBLB, DDX46, FAM25A, UBE2N, RSL1D1, DENND4A, FMN1, SH3BP5, MCAM, LACC1, RALBP1, DDX55, RAB5B, EIF5, RBM25, ARB2A, REEP3, F13A1, OAT, GTF3A, EMC4, CEP120, SNAP23, LUC7L3, JUP, GOLGA7, ATRX, ABHD2, PLCE1, WASHC3, PUF60, ARHGAP35, CYBB, CASP12, SHTN1, TMEM60, SCOC, YTHDC2, THRAP3, MAPRE3, TIPE3, CAV2, PPT2, CIAO2B, RIF1, ENOPH1, ZRANB2, ZFC3H1, GIGYF2, FNBP4, UBN2, F2RL2, DDR1, SHC1, SMPD2, PHF14, USP22, SCARA3, TBC1D14, CRNKL1, FAAP100, USP34, HTATIP2, SPCS2, NRDC, CASP8AP2, RAB1A, CHD1, H2BC21, TSEN15, ZNF580, PRR14L, NOL7, CCNYL1, SCAPER, TENT5A, PLEC, EDEM3, MKI67, TRAF5, RBM39, GABARAPL2, TMC8, ATM, SFXN3, ZMYM4, HPS5, PAOX, FRA10AC1, ABCF1, IMP3, MBLAC2, RAB12, SENP6, NKAP, PLD2, BDP1, MED1, SKP1, IQGAP1, CHL1, GPATCH2, CWF19L2, VPS11, BTF3, DIAPH3, TMEM179B, EBPL, CCL17, ZFP41, HERC1, DGKA, ANKRD10, GRAMD1B, KLF7, TTC3, HINT3, ADTRP, CEP89, TIPIN, TM2D1, TRAF3, DDX6, PPL, MTIF2, NCBP3, RALGAPA1, ZBTB1, LENG8, KMT2E, PITHD1, GGNBP2, RAP1A, SCAMP2, FAM89A, TMED3, PDZK1IP1, MTBP, MPIG6B, OGT, HSPB1, TRA2A, ITSN2, AKAP9, GCN1, UTP3, ERMP1, CDC73, TMEM167B, RAD54L2, AMDHD2, TMED2, PCF11, ARFIP1, CEP152, SHISAL1, IRX3, DPF2, BRWD3, ST13, ILKAP, GCC2, PIBF1, UTP20, ITFG1, EEF1AKMT2, SASH3, GPX3, TRAPPC3L, CDR2L, DNMT3A, PLPP1, TNFRSF11A, BRWD1, LYST, EDC3, DTX3L, ANKRD49, STAU2, SRRM2, TSSC4, UBL3, MIS18BP1, DNTTIP2, PDP2, TMEM150B, RAD50, PTPN2, MED4, ASH1L, UGCG, PSMD11, SPECC1L, ATXN7L1, MTCH1, PCNT, KLHL9, SLC38A2, GOLGB1, RRBP1, RPL31, AKIRIN1, LARP7, RAB8A, MARCHF2, ADK, PPP1R27, TBC1D7, ZC3HC1, PABPC4, THSD7A, BRCA2, UPF2, BAZ2B, CES1, TCERG1, LRRC71, CPAP, ACP3, BOLA3, CFAP251, PRPF6, ZC3HAV1, ADAM17, TSR1, BOD1L1, YAP1, SLX1A, GNL3, CWC22

Column: peerj-12-18444-s007.xlsx-DEG_log2FC_0_5-Unnamed_4
Genes (68): PNRC1, TET3, NDUFAF8, KDM3B, RAD23A, KAT8, ILF2, BCAP31, DOP1B, CDK2AP2, TACC3, H1-0, NUGGC, SIKE1, SLC71A2, ZNF346, SCARB1, PSMD3, TINAGL1, DOCK11, ZFC3H1, CCNY, BIRC3, RPIA, NDUFS2, ABHD17C, HYCC1, TOP3B, C1QBP, METTL25B, FAF1, UBL5, GPX4, DENND4A, JMJD8, HSD17B7, SHC1, CSRP2, ERG28, DCTN3, ANXA8L1, STXBP4, ZNF292, MEF2C, GPS1, CNPPD1, OTUD3, TMEM123, ZBTB41, ABCA1, CHCHD2, MCRS1, ATR, PCIF1, E2F1, CFL1, HSPB1, TADA2A, G6PD, LARP1, GLOD4, OS9, CCNH, CDC42EP4, USF3, FMNL1, GBGT1, PTPRF
